Paper: PMC2883962
Source: Rummagene, which extracts columns of genes from supplementary tables. Genes are given as human symbols even where the study used another organism, and not in the table's order.

Column: 1476-4598-9-98-S6.XLS-TargetScan_list_percentile_80_s-Unnamed_2
Caption: criteria on the TargetScan algorithm, 1187 mRNAs were identified as predicted targets (Additional file **6**)  Additional file 6Target mRNAs of the deregulated microRNAs (predicted by Target Scan)  Click here for file
Genes (1160): OXSR1, GRB7, DORIP1, SEMA3A, FBXO21, GABRB2, STIM2, PAPOLA, HERPUD2, SALL1, RHOBTB1, DCAF7, SGPP1, AMOTL1, RBM6, IRF2, DIRAS1, BACH2, BRPF3, TAB3, SNAI1, JAZF1, TMOD1, RAB5IF, CLASP2, CHSY1, EML5, REV1, FZD8, DESI2, COL13A1, CASR, SNW1, KDM3A, STOX2, GRAMD2A, KIF5A, DST, TFDP1, PATJ, WDR82, GNAI3, TMEM183A, CLDN12, VKORC1L1, DNAJC16, KCNA1, CNNM4, BAG5, SMARCA5, RSPO3, MAP3K5, UBE4B, MPP2, SMAD2, ZFHX4, STRADB, MTOR, CAPZA2, YWHAZ, SLC25A15, GNAO1, ZHX3, BDP1, SLC25A5, KCTD8, SRSF7, SPAG7, RALGAPA1, RAB32, SOCS5, MYO5A, SIM2, GRAMD2B, MED14, YWHAG, JAKMIP1, RETREG1, DPP3, ITGA6, GPATCH8, HSPG2, BRD10, NOVA1, AP1AR, STAG2, PCGF5, NEFL, SYBU, SLC2A14, NAGPA, HMGA2, SEC24A, DMTF1, PIGA, MSL2, ARF4, DCBLD2, ELAVL1, SHKBP1, XKR6, NRK, POGZ, CBLB, STX12, MAP6, E2F7, NRIP3, TBX5, PCDHAC1, VEGFA, RAP2A, PIP5K1A, TENM2, PAIP2, ERG, ILDR2, MYLK, TCAIM, CPEB2, RNMT, FBXL20, CADPS, TTC19, CREBL2, CCL15, RECK, DCX, LRFN2, ATOSA, PCDHA7, SYNGAP1, EI24, VGLL4, UBR3, NAALADL2, STK39, ETS1, YPEL5, ZMYM4, PLP2, STRBP, PRDM4, ARID1A, ERBB4, PEX13, PDGFRA, NUMB, FOS, PDCD10, CSRNP3, FNIP1, CD4, ORC2, KRT17, SCN3A, TESK2, ATP2B2, WBP11, PHACTR2, PUM2, GDNF, PCDHA8, CADM1, FAM167A, KRTAP11-1, SLC20A2, TENT2, TRIB2, PCDH9, EIF3J, BOC, LEF1, TLL2, USF3, GMFB, NCOA1, FAM91A1, CACNB2, YTHDC1, JADE2, WDR44, TRPM7, PNOC, EPG5, PLEKHM2, CNN3, ETFRF1, COL24A1, GOLGA3, GRM3, ZCCHC3, ARNT, ZBTB10, CC2D1B, UBE3C, CNTNAP2, RGS7BP, PPP2R5A, EBF2, PTPN13, ADCY1, WNT3A, CELSR3, PPP1R9A, ATXN1, CD2AP, KIAA1217, SOX9, FRYL, PTP4A1, CLSTN1, APBB2, RARG, ADRB2, AKR1D1, SCOC, MMD, CPEB3, PODXL, UHRF2, PPP4R4, SORBS2, PCDH17, HOXC13, KANK1, SLC9A7, FAM81A, DDX17, PPP1R7, SLC1A2, NUMBL, MAPKBP1, PCDHA5, LRRC17, TMED10, STK40, SLC7A2, ABL1, WDR47, SESN1, ITGA2, FMR1, TBL1XR1, RB1, KPNA3, ZC3H11A, PCDHA10, PREPL, FUT9, CYP24A1, MAML1, ALDOA, RIMKLB, TRIM2, MAPRE1, NLK, MIDEAS, GIGYF2, NSMCE4A, SLC22A8, FLT1, RALGPS1, FAM110B, NAA50, WEE1, SNRK, RHOB, EED, PTPRM, ASB7, FOXM1, JPH4, DPYSL4, PTCH1, SERP1, TMEM87A, TMCC3, POLE4, EPHA3, LRP6, SRCAP, PTPRD, ETV1, RELN, GRM7, CAPRIN1, SH3RF1, LRRC59, FGFR1, JADE1, PLAG1, RPS6KB1, GPI, BCL2L11, TBC1D10B, BDNF, SYNGR3, SFI1, STXBP3, SLC13A3, KCTD16, GALNT3, ATRX, MBNL1, ELMOD2, RAB8A, CCNT2, GAB1, ARSJ, SUN2, WAPL, TFRC, SCYL3, CCAR2, OSBP, SLC2A4, HMBOX1, NDEL1, LGR4, POLR3F, NTF3, FZD10, SPTLC1, ARPC5, HS3ST3B1, ZNF280B, STAC, PAFAH1B1, KHDRBS2, GATA6, E2F3, SH2D1A, FERMT2, BMF, OSGIN2, CELF2, HOXA3, FIGN, ZC3H4, ENY2, ZNF362, PPP6C, SATB1, SYNM, NADK, PIK3R1, FOXN2, RASD1, CCNE1, CTDSPL2, XPR1, PATZ1, SERBP1, HIPK1, KBTBD2, CCDC43, B4GALT1, EAF1, PAN2, DOCK7, AGO4, ING5, NUP50, UBTD2, ZDHHC18, ELL2, OTOGL, CTNND2, BICDL1, RBM24, PTPN3, PTPN18, MKRN3, INSIG2, HECTD2, CLCN5, KIT, SHANK3, NR1H2, DMD, TASP1, RTL9, LMAN2L, LMLN, SPATA2, HIGD1A, TSPYL2, TACC1, ABHD2, TTC39A, LTBP1, SOWAHC, SOX4, ZBTB18, CLVS2, PPP2R2A, EYA1, CCDC28A, SP4, TRIM10, NREP, FNDC5, KCNJ2, ID4, BCL2, DAAM1, PPP2R3A, BAZ2A, ZNF367, TENT4B, LCLAT1, FNBP1, CKAP4, TMEM255A, CAMK2N1, UBE2K, TMCC1, EVI5L, PCDHA2, ETNK1, RAP2C, C6orf120, ACSL1, NR5A2, RAB38, PTGFRN, KLHL20, PPP1R14D, IGF2R, ALKBH5, PHTF2, YWHAH, CUEDC1, RIC8B, SYPL1, ANO3, SPHKAP, CNTN2, MAPKAP1, ASH1L, LUZP1, FZD3, UBQLNL, SEC23A, CCNE2, FAM135A, SLC7A10, RNF20, MMP19, RTN4RL1, GRM5, ELAVL2, HOXC10, LAMP2, TCF12, DMXL2, EPB41L4B, GABRA1, MIPOL1, GPN1, TTBK1, RUNX1, CSF1R, LARGE1, PSD3, CHEK1, FNDC3B, ELMOD1, DDX3X, USP25, STYX, EXTL2, TMEM74B, NEBL, ITSN1, DGKZ, ATG14, LRP2, TRMT13, PPP3R1, LGI1, KIF23, GCNT2, AK3, ANK2, TMED9, KHDRBS3, ATG4B, CSNK1A1, GMEB2, DCAF10, SATB2, GOLGA1, IGF1, GLMN, FBXO30, CLCC1, SIDT1, SETD7, BECN1, HCN1, SLC18A1, MEX3B, BHLHE22, PKP4, RRAS, SACK1A, CAMSAP1, KLF11, ZBTB4, HTR4, ADAM19, SHANK2, MBOAT2, HOXD13, CELF3, SMAD5, CPSF6, DDIT4, SGCB, SPCS2, U2SURP, INHBB, TIAM1, DMRT3, CEP350, GLCE, SUCO, ATP2A2, JOSD1, BRWD3, MBOAT1, CYP26B1, KIF5C, HOXA10, ESCO1, ZNF609, ANGPTL2, SOBP, ADGRL2, TLE4, BRWD1, CHD7, AXIN2, PIK3CD, TLK1, MYBL1, GIGYF1, USP48, ACSL4, HS6ST2, GFPT2, FGD6, EPC2, PAIP1, HOXC8, H3-3B, PPP1R15B, RNF141, PRKACB, AMER1, FGF13, UBP1, ZNF654, GRIA2, CALCR, MTDH, CALB1, PRDM1, SLC35G1, EPB41, RUNX1T1, RNF220, ANGPTL4, SOCS1, GTF2H1, CLCN3, PEA15, ARHGAP26, CNOT6L, FGFR3, NR4A3, PAWR, SMAD7, HOXB3, PLAU, FZD9, RAP1B, CAPZA1, SIAH1, GPR158, HIF1A, CD48, RFX6, BAZ1B, MTA2, STK33, ASXL1, UTS2, PLPP1, FOXJ2, RBBP6, SVOP, IRF4, MCL1, RET, UBE2J1, UBLCP1, RGS17, PFN2, FOXG1, LMBR1L, GLDC, C1orf21, SOCS6, TMEM145, SCN8A, ACVR1, SLC2A4RG, UBE2I, AGO2, ARID4B, ESR1, OGT, OMG, WSB1, G2E3, RNF217, ZFAND5, KLHL28, NUP153, NAV1, CCNK, GLI3, SLC38A2, RNF138, ARID5B, YWHAE, JAKMIP2, DYNC1I1, HPCAL4, MOB4, HNRNPK, PBX3, P4HA2, SLC25A27, PPP1R16B, PCDHA1, MGAT5B, RAB10, WDR26, PPP1R12A, VAT1, DDX3Y, SLCO3A1, IRX5, RUBCNL, IRF2BPL, TMEM168, ANKRA2, SDC1, SCARA5, ACSBG1, CACNB3, GALNT1, CD28, SIX4, CDH9, RIMS3, UBE2N, PCDH20, MET, IHH, LRRC8D, CPNE8, ASB1, FGF2, NSG1, PHF19, OSBPL5, ACOX1, LIN28B, SNTB2, PEX5, JMJD1C, INSC, TGFBR3, COL2A1, PISD, XPO5, RAB15, IRS2, NLGN2, ZNF711, IL1RAPL1, ZSWIM3, CA7, ETV6, KLF4, GCLC, SCN1A, SH3BP4, ATP2B1, TGIF2, GLUD2, ZCCHC2, NRXN3, USP31, FXR2, FAM76A, MAP7D1, RNF111, MEX3C, RAD23B, DIP2C, SH3PXD2A, TRIOBP, DYRK1B, PCDHA6, AMOTL2, PLEKHA1, AGFG1, HSPA4L, SPATA7, CHPT1, NUFIP2, ANKRD17, GALNT7, HS3ST2, JAG1, MED13, DYNC1LI2, WASF1, CDC37L1, CRIM1, KMT2A, SLC2A3, ZNF622, XYLT2, R3HDM1, SMYD5, RFX7, IP6K3, RAVER2, BICRA, DAZAP1, G3BP2, PC, KBTBD8, GRID1, MYB, KITLG, FUT8, BTG3, RSBN1, BMX, IL34, RAB22A, FAM43A, PTH, CHST1, PHF1, PIGU, HIF1AN, LRIG1, TOX, IL1A, PURB, FUBP1, HDLBP, PLCB1, CAMTA1, CCND1, CDKN1B, RRAD, SLC12A6, WIPI2, SMAP2, CDK19, CORO1C, SLC4A7, KCNJ12, SPEN, SETD3, AKAP7, DNAJC13, PIP4P2, PCMT1, GLUD1, MAPK10, ASXL2, PRLR, MYO10, HOXA1, STMN1, ZNF281, CBFA2T3, PRRT3, HTR2C, FOXD1, RUNX2, PPM1D, B3GNT5, TAOK1, NAA25, TENT5A, IPO11, NFE2L1, MYT1L, SLC71A1, NONO, C9orf72, RAF1, NT5E, WDR7, ATP2B4, YOD1, AKT3, UNC5C, STX16, ERLIN1, ACTR2, TRAM1, FZD5, COL12A1, PCDHAC2, RPS6KA2, SLC39A5, ADAM11, RAPGEF4, SPRED1, RHEBL1, EIF4E3, TRPV6, ARID4A, SAR1A, SYNDIG1, DLL1, SELENOI, NCOR2, PAX6, VDAC1, KMT2C, RAB5C, MDGA2, KSR1, TTLL7, MBNL3, PPID, RBM15, CEP41, UBE2V2, ATXN2, SRPRA, CDC42, DIO2, FLRT3, PCDHA4, RSBN1L, ITPR1, MYCN, PAPOLB, ZNF644, SYN2, ANKFY1, MLLT3, CBX7, PGM1, SEMA3D, ABHD13, ST8SIA4, KCTD21, KDSR, CYRIA, ASIC2, SIPA1L2, HCN3, ZZEF1, CSNK1G1, PLPPR4, LHX8, LRP1B, STX2, ZMYM2, SOCS3, BCOR, TRA2B, KIF21A, SNX16, SRSF11, SCN2A, STRIP1, G0S2, KIF16B, MAN1A2, VEZF1, TFAP2C, KLF9, CSNK1G3, RASA1, GLRB, CNPPD1, LRRFIP2, RNF144A, PITPNM2, TIMCC, AMBRA1, OSBPL11, BTRC, N4BP1, CNOT6, CAMKK1, DLEU7, ARK2C, SLC41A2, CBX2, PACS1, PNKD, BNC1, ELOVL5, PDZD2, CALM1, DCLK1, GAL3ST3, ARL15, HIVEP2, VPS26A, CDK5R1, RASGEF1B, CHMP7, DOCK11, INSIG1, AVL9, ADAMTS3, MGAT4A, CHST2, GHR, NUS1, PGRMC2, EPB41L1, DNMT3A, COBLL1, ACTC1, SNX6, RARB, FBXW7, ESRRG, CHD3, ZNF608, HSF2, ZBTB22, EIF5A2, BCL6, CNOT8, KCNN4, KDM5B, RNF125, MARF1, SLC12A2, EIF3A, KDM2A, MAP4K5, HELZ, ITGB3, ZDHHC17, NOTCH1, SRPK1, LSM12, RIMBP2, TWF1, PPP2R5C, EML4, KLHL2, USP42, MIDN, PHF21A, KLF12, LAMC2, MKNK1, GLCCI1, FHIP2A, TAF5, SMURF1, NAP1L5, FAP, GREM2, CCN2, CASZ1, CALU, UCN2, ARHGAP12, MEIS2, PDIK1L, RALGDS, DLL4, TPPP3, ONECUT2, GPR63, PPARGC1A, CAPN6, PDE4D, TNRC6A, SLC39A10, CHAMP1, MYLIP, SLC38A7, OTUD4, PIP4K2A, MLXIP, SEMA6D, TFAP2D, FNBP1L, LEMD3, METAP1, ATF1, SBK1, CBX4, NDRG3, ANKHD1, SKP1, MAP2K1, PRKAR2A, MAP4K4, DCUN1D1, PCDHA3, ZIC5, ZBTB39, THAP2, CYTH1, OSBP2, LATS2, RAB11FIP2, MAP3K7, DOLPP1, NAV3, TPD52, SLC9A6, NAA15, AHCYL2, MMP16, MIA3, HOXD10, FLRT2, PCBP4, SLC25A16, DDAH1, GALNT15, ARHGAP20, ACBD3, HELLS, SLC4A4, AKAP6, CDC27, EDEM3, PURA, LIN7C, PAPPA, PTK2, DPF1, VAMP2, MDGA1, ZNF207, ZNF385A, FCHSD2, ETS2, BANF1, GPR22, PCDHA12, FOXP1, RPRD1A, ZHX1, TBPL1, YPEL2, LYST, FGF7, MED26, NR4A2, SCN2B, SGK1, RHOQ, PPARA, DIXDC1, CSMD3, TMEM109, CEL, YWHAQ, MEGF9, CAMK2D, SMAD6, TMEFF1, ZNF395, VDAC3, ZNF746, PCDHA13, CHMP2B, FRMPD1, AKAP11, EPHA7, SNX4, CGGBP1, CDCA4, PHF2, CSMD1, ABTB3, CACUL1, XRN1, NR2C2, USP15, PPP1R11, MACIR, CDK17, PICALM, UBN1, BRD1, LDHA, LOXL3, COPS2, LIFR, ATG5, TMEM33, TIMP3, ARHGEF12, SRSF2, ADD3, QKI, OXR1, ZMYND8, CTDSPL, FNDC3A, C1QL3, ZNRF1, EN2, AP2M1, PROSER1, ADAMTS5, EIF5, SON, SMAP1, SNCA, EIF4B, MIER3, MPPED2, MOB1B, CCDC117, KLF10, NEDD9, LRCH2, SLC25A37, CLOCK, STIMATE, E2F6, MAT2A, AXL, TENM1, LTN1, ARHGEF6, ASB3, SSH2, SLC6A6

Column: 1476-4598-9-98-S2.XLS-Par4_TargetGenes_Unique-Gene_Symbol
Caption: genome-wide expression analysis to investigate differences in gene expression between Par-4-overexpressing and empty vector-transfected HT**2**  Additional file 2Microarray data  Click here for file
Genes (615): PTGR2, TCP11L1, TMEM38A, SGO2, WARS2, AGPAT5, GPHN, HSPA8, MRRF, HMGA1, EXOSC4, SMARCC1, RGS2, SLC31A1, MT1X, MDM2, PREP, HID1, TSPAN6, PPP1CB, ISG15, LDHC, NDUFB3, TMC5, STAMBPL1, DBI, DNAJB9, PCBD1, MYO6, COPS7A, BSG, IRS1, SREBF2, AFG2B, ERN2, LTK, PLCB4, MRGPRF, ZNF217, DUSP22, CCM2, CEBPG, EIF2AK2, SYTL3, LPCAT4, NIBAN1, PGK1, TUBA1A, SEMA3C, BRAF, HES2, KIAA0040, SLC7A1, FANCC, CD5, OTUD6B, BTG1, SIAH1, NAXE, ERRFI1, GLIPR1, DTL, ICE1, ANKH, FABP6, CD59, C8orf76, MTHFD2, RAB3IP, SLC39A11, CYP24A1, DRAP1, SYT13, PROCR, RAB40B, HEXIM1, GINS2, DNHD1, STC1, CYB5B, TRMT1L, CYB5R4, AMOTL2, ITPKA, SPTBN1, TBL1XR1, ETNK2, PCLAF, ATP5MC1, PDGFC, UBE2W, VAPA, ZNF331, TRIO, VAMP3, CLEC3A, NUTM2B, GALNT3, FAM91A1, NARS1, SRCAP, CD3D, IFITM3, ASF1A, MAPK1, SH3BGRL3, FYN, CCDC127, CHMP1A, CCDC191, NR5A2, KRT23, CAMKMT, SEC11C, PPY, PPIB, ERICH1, PBLD, SDCBP, PDP1, ULK2, ZCCHC7, INPP5B, CLIC4, CANX, NSMCE1, IRF2BP2, SYT1, PPP1R15A, MYOF, POLR3H, TXNDC17, HAT1, ZNF740, H2BC21, BTBD10, CEP70, ARHGAP19, RLN1, CYBRD1, CIP2A, PAPSS1, TUBB, BICC1, UBR7, PARP12, NFYA, NT5DC2, ARMC1, DDIT4L, MRPS33, NFIL3, HERPUD1, RALB, KIAA0232, RASA2, RHAG, DUSP6, RBM12B, ZNF691, TNPO1, EFTUD2, LONRF1, ACAT2, ACTG2, HS3ST4, IFRD1, POLR2E, CCNI, SCD, DLGAP5, MID1, MTUS1, KMT5B, TCEA1, NMD3, TNNI2, ITGB4, EPCAM, TRIM14, ATOSB, OXR1, NDUFS1, CADM3, NME4, VCAN, IFITM1, ENTPD5, TCF7L2, CLPTM1L, MTBP, IVD, FDFT1, TRIM25, RNF141, IGFBP6, CNTNAP1, TPR, IFI35, TRAM1, CAV1, CCDC34, S100A11, PTPDC1, CNTNAP2, CDCA7, CRY1, WWTR1, RRBP1, ZNF503, SEC61A1, STK39, MMACHC, SHANK2, OTULINL, DAZAP2, KIZ, TUBG1, UBA2, CPSF2, UBN1, CHORDC1, GPR75, PDZD8, TTC14, CTNNBIP1, PPIH, DPCD, IFIT2, PABPC1, TMEM144, NHLH1, GDA, NSUN2, NUCB2, PLPPR4, AGO2, CDH3, RAB2A, BLVRB, SF3B2, ATP6V1C2, PXDN, PRKACB, GCAT, NFE2L1, HNRNPC, CCT4, GOT1, REEP5, NDP, MEIS2, CARMIL1, JMJD6, PTGES3, ANKMY2, PSMC3, KRT80, DERL1, ACSL3, RAPGEFL1, STMN1, IGF1R, APP, CIBAR1, ZDHHC5, LMAN1, ATP11A, MTFR1, MAP1LC3B, VAV2, TNFRSF12A, DHRS4, RTN3, TIMP1, DAGLB, RSPH3, KRT19, PTGS2, DPY19L1, TNS3, TTC17, HTATIP2, KANK1, ARRDC3, TSPAN7, GATB, RRM2B, NDUFA7, VEPH1, SRM, ASPH, ZEB2, RAD21, CASP10, CAAP1, BMP4, EMID1, MTDH, SH3D19, LRRC40, LAMTOR2, COG3, P4HB, COMP, THBS1, PDIA4, DDX42, ASAP2, MTX1, MT1E, ID2, CEP170, GDF3, ENC1, MCPH1, IL1R2, RNF41, WDR48, TENT4A, CNOT2, NR2F2, LAMA5, CUTC, SNX11, NAA15, KLK7, CLDN9, FAM3C, DROSHA, WWP1, PTPRG, RABEP1, LIX1L, SP100, FNDC3B, SYTL2, PRTFDC1, TOP2A, C1orf21, PDAP1, DBNDD2, KIAA1549L, ZC3H11A, AEBP1, CNN1, AGK, ERLIN2, DDAH2, KMT5A, TPM1, LRATD2, ESRP1, DCBLD2, CACUL1, MT1H, NOTCH2, NUCLEOLIN, ME1, SKP1, SFN, TSPAN5, SGCB, TDRD7, ANKRD13C, ALDOC, DXO, ATG7, CAPZA3, SLAMF6, PPP2R5A, RIGI, STARD10, JUND, TPI1, ZNF568, HS3ST1, SRGAP1, CCNE2, TTC7B, CTSH, ATP13A3, POLE2, PELI2, COX7B, TUBG2, TCEAL9, MED10, ASAP1, ERI1, KDF1, KCNN4, IGSF10, PHF3, MCM6, SAMD8, EMP1, RMND5B, TRIB1, AKAP12, EXOC3, P2RY1, DCAF16, STK3, LRP8, MALSU1, CAV2, IARS1, KLF4, SLC1A4, LMO7, RBM25, RNF213, ANKRD10, CADPS2, DEPTOR, CD27, DCHS2, SLC35B3, MKX, B3GNT2, RPUSD2, SLC9A1, IRF2, ACTL7A, PHLDA1, UNC13A, ACOT13, ALDOA, ANGPTL1, SH2B3, FKBP4, FABP1, LONRF2, GIPC1, MYBL2, APOB, MPC2, CFAP157, RUSC2, DIO3, PDE4B, ZNF706, UBE2L6, GDF10, PHLDB2, GTF2H5, CHI3L2, KLF12, GYPB, TUBB4B, TSPEAR, ADGRL3, GRHL2, XPO7, SLC22A1, NLRP2, BAP1, GSTK1, LDHA, TRA2A, TBX19, FHL2, TBC1D1, PIR, GREB1L, ATP5ME, FZD6, CDK5, ADIRF, SEC31A, ZCCHC14, DSP, CBX6, MAP1B, DYNLT1, TTC19, NIN, SLC38A2, HEPHL1, PSME2, CDC42EP4, PIAS1, GJB2, PUDP, MTMR12, CPA5, TSPAN14, ARID4B, RAB6A, ING1, PARP16, SPATS2L, UBE2V2, PDLIM5, AP2S1, SLC35B1, HSPA1L, XBP1, ACLY, SNRPA, ASAH1, DYNC2I2, PSTPIP1, CCNE1, PLSCR1, CCS, TUBA4A, CYP19A1, ACVR2A, EIF4E3, AHNAK, STMN4, TPM2, U2AF1, SLC25A39, CDC42EP2, GMNN, TNK2, NOMO2, FRS3, DUSP5, CTCF, GSR, MPP1, MVB12B, PRSS23, DCT, NECTIN3, BCAR1, ZBTB10, IFITM2, CCT5, NFIB, HACD1, ESYT2, VAT1, MYD88, CLDN4, ZNF233, SH3KBP1, KRT14, IGF2, SLC2A1, ITIH2, GPR158, ZFAND1, HNRNPLL, TMBIM6, DAP, HSPA13, BNIP3, DKK1, RGS20, NUP210, FLT3LG, VTI1A, SEL1L, DIRAS3, PTK2, CAPN12, P2RY13, LURAP1L, IL1RN, ADISSP, MT1M, SLC25A22, MRPL11, PLEKHF2, CSTA, EIF3E, ADAMTS7, PSME4, CTSL, BPNT2, ALPI, HPSE, UGP2, MAPK8IP3, TES, REPS2, ACSS1, IGF2BP3, PPP6R3, LSM10, APEX1, MCM5, GK2, LAPTM4B, TBC1D19, NAGLU, HKDC1, UBL3, ZNF704, ERP44, ATF6, CASQ1, ID3, MT1F, H2AC6, HTT, ARB2A, CD55, PNPLA4, FOSL2, METTL18, SLC6A13, IRF9, MAL2, DHRS3, GALNT13, PDE7A, MRPL36, TMEM200A, RALGAPB

Column: 1476-4598-9-98-S9.XLS-Sheet1-Additional_file_9_The_sequences_of_the_primers_used_for_amplification_of_PCR_products_to_examine
Caption: Chromatin immunoprecipitation (ChIP) reagents were purchased from Upstate Cell Signaling (Billerica, MA, USA). HT2**9**  Additional file 9Primer sequences for ChIP-qPCR experiments  Click here for file
Genes (12): MT1X, TUBB, BRAF, DROSHA, IGF1R, CDK5, MAPK1, CXCL8, ITGB4, SLC2A1, ACTB, MT1E

Column: 1476-4598-9-98-S4.XLS-p50_sites-Gene_Symbol; 1476-4598-9-98-S4.XLS-p65_sites-Gene_Symbol
Caption: The vast majority of genes (687 out of 692) differentially expressed in Par-**4**  Additional file 4p65 and p50 binding sequences of NFκB target genes  Click here for file
Genes (613): SYTL2, PLEKHF2, RSPH3, WDR48, SREBF2, UBR7, SLC1A4, CD27, PPP1CB, ERLIN2, PPP2R5A, ANKH, KRT80, LIX1L, RALGAPB, NLRP2, CDH3, IGSF10, STAMBPL1, EIF3E, METTL18, HEXIM1, HACD1, CLPTM1L, NAA15, NUTM2B, AEBP1, IFI35, GJB2, GREB1L, BTG1, COPS7A, AP2S1, PARP12, ZBTB10, TMEM144, IL1R2, ZNF233, NFIB, SIAH1, TBC1D19, RAPGEFL1, TRIO, PLSCR1, SGCB, RNF213, DIO3, MYBL2, VAV2, MT1F, CCNE1, STC1, PPP1R15A, CNTNAP2, SEC61A1, SEMA3C, ERRFI1, CCS, SRGAP1, DUSP5, ATP5ME, GPHN, MPC2, ALPI, GSR, RALB, TBX19, TNNI2, ARMC1, DDAH2, CYBRD1, CAV2, VAMP3, IRF2BP2, DXO, APOB, GOT1, NUP210, RRM2B, KMT5A, ACLY, GIPC1, FLT3LG, ZNF704, PPP6R3, ESYT2, SEC11C, ASAH1, FABP1, LMO7, ADIRF, DCT, TNFRSF12A, SH2B3, LAMTOR2, ING1, KDF1, HMGA1, SH3KBP1, NOTCH2, NFYA, NSMCE1, CYP19A1, ARID4B, UNC13A, CBX6, WWTR1, COG3, POLR3H, IRF2, TPI1, ZNF217, STMN1, PSME2, MTFR1, ICE1, VAT1, MTDH, NIN, XPO7, LDHA, EMP1, UBE2V2, TMEM38A, PGK1, BAP1, ASAP2, IRF9, MVB12B, RMND5B, KIAA0232, PTPDC1, P4HB, PDE4B, CDC42EP4, RIGI, ENC1, HID1, RHAG, CD5, PDAP1, CHMP1A, DYNC2I2, FDFT1, GALNT3, PSTPIP1, ITGB4, IL1RN, SLC2A1, ZNF331, C1orf21, FKBP4, HS3ST1, VCAN, EXOSC4, GRHL2, VTI1A, HSPA8, NFIL3, ZEB2, NIBAN1, NDP, DIRAS3, CYB5R4, SLC35B3, LRP8, KLK7, RASA2, CLEC3A, PPY, MRRF, TCEAL9, MT1H, IFIT2, ATP11A, MRPL36, TUBG2, CPA5, TNPO1, FNDC3B, DEPTOR, ACSS1, BTBD10, CCT4, DYNLT1, UBA2, SYTL3, EXOC3, FRS3, NSUN2, HNRNPC, ATF6, NME4, SPTBN1, RBM12B, DCAF16, ADGRL3, ACTL7A, UBE2L6, NHLH1, ACTG2, NUCB2, APP, SRCAP, DDIT4L, CASQ1, S100A11, CDK5, CANX, TNK2, TTC17, PCLAF, PRTFDC1, SLC25A39, DNAJB9, GALNT13, SLAMF6, AMOTL2, PRKACB, CTSH, ALDOA, TTC14, BSG, HKDC1, EPCAM, JMJD6, RAB3IP, SGO2, CCM2, HTATIP2, BCAR1, ASPH, TUBA1A, HAT1, CD3D, CTSL, ARB2A, EIF4E3, ATP6V1C2, GPR75, ADISSP, KMT5B, FZD6, DUSP22, CEBPG, STK39, PELI2, ETNK2, AFG2B, ISG15, MDM2, PTK2, INPP5B, TSPAN5, COX7B, ANKRD13C, RNF141, CDC42EP2, LDHC, CDCA7, CAV1, TRMT1L, MEIS2, GCAT, MTX1, PBLD, ESRP1, RAD21, CYP24A1, CAPN12, HPSE, SDCBP, P2RY13, RGS20, BRAF, CCDC34, CNOT2, UBE2W, BLVRB, DHRS4, TCP11L1, MTBP, P2RY1, TUBB4B, TBC1D1, HES2, TENT4A, PPIB, BICC1, NOMO2, HNRNPLL, MAP1B, SLC6A13, EMID1, DNHD1, TES, SLC31A1, ATG7, EIF2AK2, MAL2, AGK, VAPA, MYOF, ACOT13, XBP1, IGF2BP3, KRT23, DUSP6, SHANK2, SF3B2, SYT13, ITIH2, PHLDA1, TUBB, HS3ST4, PIR, ID2, KRT19, POLE2, ZNF568, LURAP1L, TNS3, LRRC40, DPCD, CTCF, ID3, TRIM25, NDUFB3, CCNI, RAB2A, RABEP1, CRY1, SYT1, U2AF1, TRA2A, FHL2, LONRF1, PCBD1, LRATD2, AGO2, TTC7B, ZC3H11A, GTF2H5, TBL1XR1, CLIC4, PARP16, SLC25A22, MPP1, KANK1, PXDN, CCNE2, TTC19, ACAT2, GSTK1, DAGLB, TUBG1, PTGES3, PDLIM5, LMAN1, AHNAK, DCHS2, UBN1, CSTA, ASF1A, CEP70, ATP5MC1, CHORDC1, PDIA4, IFRD1, HTT, ULK2, PPIH, ZDHHC5, PLCB4, SLC9A1, MKX, GYPB, LTK, ZNF503, CCDC191, GPR158, EFTUD2, RNF41, CNN1, TMEM200A, IGF2, SLC7A1, H2AC6, IRS1, OTULINL, CNTNAP1, CD55, IFITM1, MAPK8IP3, MCM5, RLN1, CAMKMT, APEX1, PSME4, MTHFD2, MT1X, TSPAN6, CUTC, CD59, NMD3, STMN4, RBM25, TSPEAR, SEC31A, GDF3, GATB, NARS1, PROCR, TPR, RGS2, NAGLU, DBI, TPM1, FAM3C, PHLDB2, RUSC2, SRM, IARS1, ALDOC, DCBLD2, PSMC3, ACSL3, THBS1, CASP10, KCNN4, ZFAND1, RPUSD2, PLPPR4, IFITM2, CAAP1, MED10, GDF10, RRBP1, TUBA4A, SNX11, ANKRD10, ACVR2A, CCT5, CPSF2, SNRPA, IVD, TPM2, IGF1R, MAP1LC3B, TMC5, GDA, SLC35B1, ERP44, BNIP3, PTGS2, SEL1L, PTPRG, NR2F2, MALSU1, DDX42, PTGR2, NAXE, PRSS23, TSPAN7, ANKMY2, PAPSS1, TOP2A, GK2, GLIPR1, DERL1, ERI1, ZNF691, MRPL11, SCD, BMP4, DBNDD2, TMBIM6, CADPS2, DKK1, CIP2A, PDE7A, ZCCHC14, ZCCHC7, DRAP1, H2BC21, MTUS1, RAB6A, TCEA1, FAM91A1, ITPKA, CCDC127, BPNT2, ATOSB, KLF4, KLF12, TDRD7, IGFBP6, DAZAP2, SLC38A2, MYD88, MTMR12, ATP13A3, CADM3, OTUD6B, COMP, AGPAT5, REPS2, ZNF706, FANCC, ME1, HERPUD1, POLR2E, LAPTM4B, TRIM14, CACUL1, CLDN4, PABPC1, PUDP, SMARCC1, TRIB1, NFE2L1, MRGPRF, CHI3L2, PIAS1, GINS2, ERN2, MRPS33, SPATS2L, SH3D19, CTNNBIP1, B3GNT2, VEPH1, GMNN, DSP, CAPZA3, ANGPTL1, NT5DC2, ZNF740, DLGAP5, HSPA1L, OXR1, IFITM3, LPCAT4, MID1, ASAP1, MMACHC, KIAA0040, MT1E, MCM6, SFN, ERICH1, TIMP1, C8orf76, TRAM1, HSPA13, SLC39A11, DTL, KIAA1549L, JUND, TCF7L2, NR5A2, DROSHA, AKAP12, MCPH1, FYN, PNPLA4, PDP1, CIBAR1, NUCLEOLIN, TXNDC17, DHRS3, NDUFA7, DAP, PHF3, CYB5B, FOSL2, SH3BGRL3, KRT14, ENTPD5, NDUFS1, ARHGAP19, ARRDC3, FABP6, LSM10, CEP170, SKP1, LAMA5, KIZ, DPY19L1, PDGFC, PREP, REEP5, LONRF2, ADAMTS7, HEPHL1, STARD10, CFAP157, CLDN9, RTN3, SP100, TSPAN14, SLC22A1, PDZD8, UBL3, WARS2, WWP1, SAMD8, STK3, MYO6, MAPK1, NECTIN3, RAB40B, UGP2
